Source: Rummagene, which extracts columns of genes from supplementary tables. Genes are given as human symbols even where the study used another organism, and not in the table's order.

Genes (35): ARHGDIA ARHGDIB BDNF BRMS1 CAV1 CDKN2A CTNNB1 CXCR4 EIF2AK3 FADD FASN FGF2 FN1 GAPDH HMGA1 HRAS HTRA1 ITGA3 MMP2 MMP9 NQO1 OCLN OGT PIK3C2B PIK3R1 PIK3R3 PLK1 QSOX1 S100A4 SATB1 SNAI2 SPP1 TLN1 TUBB3 ZEB2
Column: aging-16-205411-s002.pdf-0-Unnamed_0

Genes (36): ANGPTL2 BSG CD24 CD36 CD44 CDKN1B CDKN3 COL4A2 CSPG4 GSK3B HMOX1 ID2 IFI27 INHBB ITGAV KDR LAMB3 LGALS3 MMP13 MTDH PBK PDGFRB PRDX4 PRP4K RHOB SERPINE1 SFN TFDP1 TNC TNFSF10 TP53 TPM1 TWIST1 UBE2C VEGFA YAP1
Column: aging-16-205411-s002.pdf-1-PPARG

Paper: PMC10817411
